Paper: PMC12674301
Gene lists read by software from the paper's tables and supplementary files (Rummagene). Names were converted to human gene symbols, whatever the organism studied; row order is not kept.

Column: LABT_35_2259967.nxml-Table_2-Sample
Genes (5): SF1, SRSF1, YTHDF1, YTHDF2, YTHDF3
